Source: Rummagene, which extracts columns of genes from supplementary tables. Genes are given as human symbols even where the study used another organism, and not in the table's order.

Genes (378): SERPINH1 RPL38 LACTB2 RHOC CDH6 VAPA TF SOD2 CSNK1A1 FASTKD5 LDHB CDK1 H1-10 RPLP1 STIP1 GALNT1 ELOB PYGB MCTS1 BAG2 PTGES3 RRP12 CDK4 HSPD1 SEC16A NRCAM TFRC NUP133 NOSIP HS2ST1 ICAM1 BZW1 RBM14 PFN2 NID2 WIPF2 UBAP2 ACSL1 FAH HSPA5 SPINT2 TMOD3 GOLGA2 MORF4L2 RDH11 CFL1 GABARAPL2 RRS1 HSPE1 FARP1 MVK LMNB1 HSPA8 IDI1 ACTC1 RANBP2 ATP6V1G1 HMGCS1 PSMA7 SEC61A1 GOT1 CXCL8 DDOST PLEKHA2 AACS SRPRB SDF4 MGME1 HSPA1B ARF5 TXNRD1 EPS8L2 TRMT112 MGST1 MMS19 DSP ADAM10 EIF5B PTPN1 CARMIL1 SULT1A1 PABPC4 ANXA5 CAP1 CDC42 CDSN GAMT CPSF3 H4C8 MROH7 RPN1 PPA1 ITM2B RRAD TUBB2B CPSF1 ECI1 COL18A1 SART3 EHHADH SLC2A1 MRPL21 TXN FBXO7 GPI COMT APIP COL28A1 PLOD2 DSC1 MED23 CLDN1 SLFN5 EIF3J CACYBP PTPA RAD23B ALCAM METAP1 MYBBP1A IGF2R CNOT7 OXA1L CCT4 RAB3B CTSZ STT3A TMSB10 IPO5 ACAT2 GLG1 DCD HINT2 PC DHX30 CDC42BPB TBCA NONO PALLD SIL1 SLC38A2 PLAA TMEM165 TGM2 STAT3 PRPF31 RAB34 SERPINE1 RPLP2 PAX8 XRCC6 TMEM109 ARF6 CD81 SRSF11 DUT NUDT21 SEC23A ACSS2 MCL1 ADGRG6 AKAP12 MYL4 PQBP1 HMGA2 HCCS PIK3C2A BIN1 DSG1 HSP90AB1 UBR4 BCAT1 LUZP1 MDK CCT7 MRPL13 OSTM1 ZFP36L1 GBA1 PRKRA UTRN YWHAQ NDFIP1 PICALM IPO4 INF2 L1CAM RPS12 VBP1 LLGL1 RAB3D OSGEP H1-5 BANF1 S100A9 TM9SF3 UNG AARS2 TPM1 AVEN PTTG1IP TCP1 RPL32 IDH3B PCBP2 MMP14 SEC13 ZCCHC8 FAHD2A GART TMEM167A TPM3 NUP43 H1-2 KTN1 PDLIM2 ACLY BZW2 TNPO3 RPL23 CRYAB SET GLS MYO1C DHCR7 CKAP4 NUP160 RELA RBPMS CAST NTPCR SESN2 CYB5B RIC8A EEA1 ACTL6A LSM5 SPC25 NDUFB9 AP1G2 EPCAM AIP ZNF207 CLPX CDKN2A YWHAZ PIP MYADM GIPC1 SEC24B CAT CCT6A CA2 C1QBP DBN1 EXOSC1 SLC3A2 NCLN CRK RAB7A DEK ANXA1 POP1 LRRC40 RPLP0 ARFGAP1 CKMT2 ATXN2L ATF7IP SLC16A3 DCBLD2 USP11 DMD PARK7 MRPL1 SDCBP NIFK KLC4 IPO9 MICU1 LONP1 NUP107 NES AIF1L CPD DLST RPL30 FKBP3 XPO5 RPL12 GMDS NDUFS3 SQSTM1 PPP1R3G GPD2 EEF1B2 DSTN ADGRG1 HMGB3 RPL5 HSPA9 TMEM70 RRP1B HDHD2 TOP1 RASSF4 NTMT1 ACAT1 TMED9 NSUN2 COMMD3 LGMN GNPDA1 SDC4 COL4A2 H2AC4 SERINC1 JUP HSPH1 RAB21 CDK5 NDUFA9 CNN1 FN1 WDR77 SENP3 EBP ARPC3 ISOC2 COL4A1 TARDBP EIF3E POLD1 CDC37 KEAP1 EDC4 STMN1 CD2AP FTH1 ZNF428 RPS27A FHOD1 CDC73 NFU1 EIF2S2 FTL PEG10 YWHAB PDIA5 RNH1 NPR1 COIL POLD2 HMOX1 MAP2K2 ARHGAP1 PSMA2 TAGLN3 TNS3 RPL37A PABPN1 HSP90AA1 RRM1 FDFT1 SCAMP4 SNRPA PPP2CA MAGED2 RRBP1 VIM HNRNPL HGH1 YWHAG CIAO1 HIP1R MAP1B NUP155 MSMO1
Column: cddis2015392x1.xlsx-Figure_5D_SILAC_MS_Data-Unnamed_1
Caption: Click here for additional data file

Paper: PMC4816175
